Paper: PMC5386625
Gene lists read by software from the paper's tables and supplementary files (Rummagene). Names were converted to human gene symbols, whatever the organism studied; row order is not kept.

Column: pharmpract-15-886.nxml--Unnamed_0
Caption: Principal component analysis with Varimax rotation confirmed the original four factor structure (**Table 6**)  Principal component analysis using varimax rotation with Kaiser Normalisation. Eigenvalue > 1. BMQ-General itemsPercentage of Variance explained (47.17%)G1G4G7G8G2G3G5G6
Genes (6): BAG6 C6orf47 CLIC1 GPANK1 MSH5 PRB3
